Source: Rummagene, which extracts columns of genes from supplementary tables. Genes are given as human symbols even where the study used another organism, and not in the table's order.

Genes (51): MKI67 FOXN4 CDC45 TERT POTEE TROAP DLGAP5 FAM111B KIF18A CEP55 ATP4B KIF18B CKAP2L TICRR AVPR1A DQX1 KCNQ2 MAGEA12 MAGEA4 MNX1 ERCC6L GSG1L CENPM NEIL3 BIRC5 CDCA2 MATK POTEB KCNA1 TTK POLQ CENPA CLSPN C6orf118 H1-5 MYBL2 MAGEA1 EXO1 ASPM KIF4A CDC25C RIPPLY3 HJURP POTED CAMKV NEK2 MEIOB KIF14 NCAPG MCM10 MMP9
Column: JCMM-28-e18541-s002.xlsx-up-UHRF1

Genes (126): GBP2 SPON1 C1S CPA3 CHGB GBP3 TPSAB1 ADGRL3 DMRTC1 ANKRD29 ZFPM2 COL6A6 BARX2 IFITM1 NTN4 ANGPTL7 IL1R1 DNASE1L3 NR3C2 CYP1B1 WFDC2 ACADL GBP1 GRIA3 PCSK2 RBP1 AOX1 TMT1A SHOX2 ANXA3 KLF5 LAMB3 MUC1 C6orf132 TULP1 NMNAT3 PERP APCDD1L CXCL1 PTCHD1 FREM3 PTGER4 SYBU GMPR LEMD1 DACH1 KLK8 NDNF DYNC1I1 ACKR1 CNN1 RIPK3 VAT1L EGR2 DLX6 HDC FCER1A FAT3 KCNH8 DLX5 GSAP HS3ST5 MSX2 APOE AHR PCDH20 NEURL3 PCDH9 NFKBIZ RELN BEX5 IL6 IL18R1 NAP1L2 TOX3 PTN CLDN7 PTGER2 FMOD CRYM KIAA1549L CA10 KLK10 DNALI1 CTSG MEIS2 SYT4 HPGD TSHZ2 ZMAT4 CRYAB TAFA4 TRIM17 HSPB8 SST GDF10 ICAM1 TSPAN8 FRMPD4 LYPD6B FRK TCEAL7 NAV3 GREM2 ETV7 SEC14L4 NEGR1 CNTN4 F2RL1 ADCYAP1 PROX1 PPP2R2B CNR1 ASPA ADGRB3 HERC5 NT5E KRT222 SORCS1 MMRN1 DACH2 KRT7 TIMP1 AMIGO2 HPGDS LAMC2
Column: JCMM-28-e18541-s002.xlsx-down-FGG

Genes (129): CCNF CDT1 ESCO2 SACK1D SGO2 UHRF1 RACGAP1 E2F1 CDCA2 MKI67 GINS2 CCNB1 H1-5 PRC1 TROAP MCM2 H4C3 HASPIN KNSTRN PKMYT1 KIF4A PBK TOP2A ARHGEF39 KIF11 CENPU ZWINT UBE2C CENPM PLK4 TIMELESS BIRC5 NUSAP1 CCDC150 CENPO KIF18B AUNIP TPX2 SPC25 TYMS PCLAF NUF2 MCM10 KIF14 BUB1B RAD51 SPC24 KIF18A NEK2 MND1 TK1 CDCA8 FANCI RECQL4 EZH2 TICRR NDC80 ARHGAP11A MELK POLQ ESPL1 KIF15 CKAP2L CENPF DTL KNL1 CDC6 CDK1 ERCC6L XRCC2 SKA3 CDCA3 CENPE DEPDC1 EXO1 RUMY4 TRIP13 CENPK TCF19 TTK MAD2L1 RAD51AP1 HJURP NEIL3 CDCA5 AURKA DIAPH3 SHCBP1 CLSPN KIF20A RAD54L CENPA ASF1B ASPM CDC45 FOXM1 CDC25C PIMREG RRM2 DEPDC1B FANCA ORC1 SPAG5 DNA2 PTTG1 RNASEH2A LMNB2 KIF23 GTSE1 BUB1 TEDC2 NCAPH AURKB NCAPG GINS1 MYBL2 EME1 E2F2 CENPI SERPING1 HMMR WDHD1 CEP55 CDC25A DLGAP5 CCNA2 KIFC1 TACC3 BLM
Column: JCMM-28-e18541-s001.xlsx-hubGenes_MMbrown-ANLN

Genes (29): DLGAP5 CKAP2L KIF18A POLQ KIF14 CDCA2 MYBL2 CEP55 KIF18B HJURP CDC45 MKI67 TTK NCAPG MCM10 TICRR KIF4A CENPM NEK2 CDC25C BIRC5 ASPM H1-5 TROAP NEIL3 ERCC6L CENPA CLSPN EXO1
Column: JCMM-28-e18541-s003.xlsx-interGenes-UHRF1

Paper: PMC11267982
